Paper: PMC11368688 (part 18 of 34)
Source: Rummagene, which extracts columns of genes from supplementary tables. Genes are given as human symbols even where the study used another organism, and not in the table's order.

Column: mmc3.xlsx-RPE_biological_process-Unnamed_1668
Genes (10): APEX1 CTSV HNRNPK NENF PLCD1 PRDX6 RPS8 SHMT1 XRCC6 YARS1

Column: mmc3.xlsx-RPE_biological_process-Unnamed_1669
Genes (10): DHX16 HDAC1 HDAC2 ILK NUP214 PABPN1 RAP2B RNF170 SLC30A1 SPINT1

Column: mmc3.xlsx-RPE_biological_process-Unnamed_1670
Genes (10): ATOX1 DDX17 GTF3C2 NCCRP1 NUCKS1 PSAT1 PSME2 RRP12 SCAI SUPT6H

Column: mmc3.xlsx-RPE_biological_process-Unnamed_1671
Genes (10): ANXA1 CAPN1 CYBRD1 GSS LMOD1 NUP43 PTPRF RPL18 SMU1 SRC

Column: mmc3.xlsx-RPE_biological_process-Unnamed_1672
Genes (10): CDC73 EXOSC10 NUP37 PAFAH1B1 PEF1 PPM1G PRMT5 PYGB SPTBN2 TFRC

Column: mmc3.xlsx-RPE_biological_process-Unnamed_1673
Genes (10): BASP1 CFL1 CPM CSTF1 MPST MYLK PLD1 SRM SRSF3 TPR

Column: mmc3.xlsx-RPE_biological_process-Unnamed_1674
Genes (10): AGAP3 CRYAB CTSZ DIPK2A FERMT2 GATAD2A NDUFA8 NIBAN1 TWF1 XRN2

Column: mmc3.xlsx-RPE_biological_process-Unnamed_1675
Genes (10): ADO AHCY DEK GNAI1 NMNAT1 NRP2 PKM RNASEK SERPINH1 UTRN

Column: mmc3.xlsx-RPE_biological_process-Unnamed_1676
Genes (10): ALDH6A1 COL4A2 DHX9 EPB41L3 PAFAH1B2 PLAA SF1 SRSF4 TUBB3 TXNL1

Column: mmc3.xlsx-RPE_biological_process-Unnamed_1677
Genes (10): AKAP8L CACYBP DPP3 EPS8L2 ERH IDH3G NPEPPS RAB14 SERPINB4 TCOF1

Column: mmc3.xlsx-RPE_biological_process-Unnamed_1678
Genes (10): ATP1B1 CDK5RAP3 CTNNAL1 DPYSL3 HNRNPC LONP1 PTK2B RRBP1 SMPDL3B STS

Column: mmc3.xlsx-RPE_biological_process-Unnamed_1679
Genes (10): ACOT7 ARID1A BSCL2 CAND1 CORO2A ISCA2 NFIX NFS1 PGRMC1 TIPRL

Column: mmc3.xlsx-RPE_biological_process-Unnamed_1680
Genes (10): DAG1 DDR2 EIF3B LSS OGDHL PSPC1 SLC3A2 SRSF5 STAG2 TALDO1

Column: mmc3.xlsx-RPE_biological_process-Unnamed_1681
Genes (10): ABCA2 ABCD1 CCN2 CKAP4 GMPR2 LLGL1 MBP PLXNB3 PRPF4 UBE2Z

Column: mmc3.xlsx-RPE_biological_process-Unnamed_1682
Genes (10): C2CD5 CPZ CRMP1 CTNNB1 DLG3 MAOB NUTF2 PFDN2 RBM15B RNASE1

Column: mmc3.xlsx-RPE_biological_process-Unnamed_1683
Genes (10): F11R GBA2 H1-0 HMGCL KHSRP NUP88 OTUB1 PLA2G15 TACC1 TOP1

Column: mmc3.xlsx-RPE_biological_process-Unnamed_1684
Genes (10): APRT ARID1B ATP1A3 CAMK2A CDIPT GTF2I HDGF HNRNPR MTOR RPLP2

Column: mmc3.xlsx-RPE_biological_process-Unnamed_1685
Genes (10): ATP6AP2 CST3 CTSH EPHB2 HBA1 MAGT1 PRPF8 PTMA PTPRK USO1

Column: mmc3.xlsx-RPE_biological_process-Unnamed_1686
Genes (10): CTSV FBLN5 GLYR1 MT-ND1 NES NUP160 PPME1 PPP2CB PTPRM RING1

Column: mmc3.xlsx-RPE_biological_process-Unnamed_1687
Genes (10): EPB41 HSPG2 ITM2C LIG3 LIMS1 PAF1 PBXIP1 PRPS2 RPL26 SMC3

Column: mmc3.xlsx-RPE_biological_process-Unnamed_1688
Genes (10): ADAR CDK11B CPSF7 GSTP1 HNRNPL LSM14A MT-ND4 NCBP1 PCNA PDIA5

Column: mmc3.xlsx-RPE_biological_process-Unnamed_1689
Genes (10): CNTN1 DDX42 ECHDC3 ILF2 INPP5A LCMT1 MRTO4 SF3A2 SLC35F6 SMARCE1

Column: mmc3.xlsx-RPE_biological_process-Unnamed_1690
Genes (10): ACOT9 ALKBH5 CTR9 DNM1L FBP2 GATAD2B PFKM RPL27 SGTA ZYX

Column: mmc3.xlsx-RPE_biological_process-Unnamed_1691
Genes (10): CTNNBL1 GALK1 KRT8 MYO1D PADI2 RABGGTA RPL21 S100A13 SLC23A2 TBCB

Column: mmc3.xlsx-RPE_biological_process-Unnamed_1692
Genes (10): AGRN ANXA2 PAICS PLIN3 PPP2R1A PRKCSH QKI S100A6 SDHB SRP54

Column: mmc3.xlsx-RPE_biological_process-Unnamed_1693
Genes (10): ADSS2 ASPH CDC37 DDAH2 GPX4 HNRNPM ITGA7 LSM4 S100A7 SEH1L

Column: mmc3.xlsx-RPE_biological_process-Unnamed_1694
Genes (10): DDX3X DSP GSK3A MAGI2 MAT2B NTPCR POGLUT2 S100A9 SRSF5 SUPT5H

Column: mmc3.xlsx-RPE_biological_process-Unnamed_1695
Genes (10): CRKL EMG1 FBN1 FKBP1A GALNT2 HNRNPK LAMB1 PDHA1 S100A10 STRA6

Column: mmc3.xlsx-RPE_biological_process-Unnamed_1696
Genes (10): ANXA6 COX4I1 DHX16 GUK1 KDM1A MTAP NUP62 SNX27 SRSF7 TFPI2

Column: mmc3.xlsx-RPE_biological_process-Unnamed_1697
Genes (10): BUB3 FASTKD5 GTF2I NAMPT PARP1 PSAT1 PTPMT1 SNU13 SUGP2 THRAP3

Column: mmc3.xlsx-RPE_biological_process-Unnamed_1698
Genes (9): ANXA1 EFR3B HNRNPA2B1 HTRA1 IARS2 PPP1CA PRPF8 PTPRA SARS2

Column: mmc3.xlsx-RPE_biological_process-Unnamed_1699
Genes (10): CARS1 EIF4A2 EXOSC10 FN1 RTN4IP1 SNRNP70 TGFB2 TRIOBP VEZF1 WASL

Column: mmc3.xlsx-RPE_biological_process-Unnamed_1700
Genes (10): ACAT2 DNAJC3 KDM3B PIP4K2C PLOD3 PSIP1 PTPRM SRM TFIP11 TIAL1

Column: mmc3.xlsx-RPE_biological_process-Unnamed_1701
Genes (10): AEBP1 NAGK NUCKS1 P4HA2 RPL26 SBF1 SMCHD1 UFL1 WARS1 XRN2

Column: mmc3.xlsx-RPE_biological_process-Unnamed_1702
Genes (10): CUL1 CYB5R1 IDH3B KDSR MTHFD1L NMNAT1 PEX11B RPL27 SYT17 YKT6

Column: mmc3.xlsx-RPE_biological_process-Unnamed_1703
Genes (10): COL18A1 DKC1 DUT ELAVL1 PCMT1 POLR2E PPM1A PRKCSH SF1 SUPT4H1

Column: mmc3.xlsx-RPE_biological_process-Unnamed_1704
Genes (10): CDC73 CYP1B1 DHCR7 DTNA MARK2 PFKP SETD3 TAX1BP3 TCOF1 WNT2B

Column: mmc3.xlsx-RPE_biological_process-Unnamed_1705
Genes (10): AP2A2 GSTO1 NUP62 P3H3 PNPO PTGR1 PTPRD RRBP1 TBCD TPR

Column: mmc3.xlsx-RPE_biological_process-Unnamed_1706
Genes (10): ACOT7 DHX9 GLDC NUCB1 PFN1 PPP1R9B SELENOW SLK SORBS2 SRPRA

Column: mmc3.xlsx-RPE_biological_process-Unnamed_1707
Genes (10): ATP6AP1 CKAP4 CLTC CPD DNAJC3 IL33 LTBP1 PAWR TNFRSF14 VTA1

Column: mmc3.xlsx-RPE_biological_process-Unnamed_1708
Genes (10): ATP1B1 CCDC47 MAOB NCAM1 NOG NUP58 PDLIM7 PRPF40A RBM15 STIM1

Column: mmc3.xlsx-RPE_biological_process-Unnamed_1709
Genes (10): ADD3 CEND1 CPPED1 DDR2 DDX5 FLNA GBA2 POLR2A POLR2E SMPD4

Column: mmc3.xlsx-RPE_biological_process-Unnamed_1710
Genes (10): ACTR1A APRT CCN2 DUSP3 FDPS FOXK1 RAB18 RBM47 SRRT SSB

Column: mmc3.xlsx-RPE_biological_process-Unnamed_1711
Genes (10): ALDOC ATP6AP2 COX7A2 CYP1B1 HNRNPH1 NDUFS2 OPLAH PLPP6 RBM10 RPL31

Column: mmc3.xlsx-RPE_biological_process-Unnamed_1712
Genes (10): H1-10 HVCN1 MANBA NSDHL NUP160 PPP1R9B PRODH RBM4 RFC1 UFC1

Column: mmc3.xlsx-RPE_biological_process-Unnamed_1713
Genes (10): GBP1 GNAZ GOLGA4 H1-5 LIG3 PGM2 PTGES3 PTPRK UAP1L1 WFS1

Column: mmc3.xlsx-RPE_biological_process-Unnamed_1714
Genes (10): ALG9 CACNA2D1 CTSC EHD1 GOT1 NAXE PARP4 PCYOX1 TMED9 UQCRQ

Column: mmc3.xlsx-RPE_biological_process-Unnamed_1715
Genes (10): BAG2 CLTC CREB1 PCNA PCSK6 PMVK PRPF19 PTBP1 RAB11FIP1 TP53BP1

Column: mmc3.xlsx-RPE_biological_process-Unnamed_1716
Genes (9): ADAR AP2B1 CD9 ECHDC3 FUBP1 IGF2R RFLNB TARS1 TMEM109

Column: mmc3.xlsx-RPE_biological_process-Unnamed_1717
Genes (10): ACOT9 ECHS1 EPHB3 LAMB2 NR2C2 PDHX PSMA7 PSME1 SCRIB SH3GLB1

Column: mmc3.xlsx-RPE_biological_process-Unnamed_1718
Genes (10): ALDH1A3 CHD4 FECH HNRNPDL INPP5A NCAM1 PGAM1 RBM17 SLC23A2 YBX3

Column: mmc3.xlsx-RPE_biological_process-Unnamed_1719
Genes (10): AGRN CAVIN1 GLRX3 GNAS HYOU1 PTP4A3 RBM26 RNMT SART3 SLC25A12

Column: mmc3.xlsx-RPE_biological_process-Unnamed_1720
Genes (10): ANK2 ASPH CPSF1 LTA4H NCBP3 POLR2A S100A13 SCRN1 SMARCA1 SYNGR1

Column: mmc3.xlsx-RPE_biological_process-Unnamed_1721
Genes (9): CERS1 DSP IDH1 MGP MTA1 PLPP3 S100A9 SFPQ SRRT

Column: mmc3.xlsx-RPE_biological_process-Unnamed_1722
Genes (9): DHCR24 FLG GFPT1 HNRNPLL NUP107 PDHA1 PLP1 SHMT2 TSN

Column: mmc3.xlsx-RPE_biological_process-Unnamed_1723
Genes (9): BSG CDC5L EXOSC8 FXR1 KRR1 LHPP NDUFB6 PRODH TKT

Column: mmc3.xlsx-RPE_biological_process-Unnamed_1724
Genes (9): BUB3 EFTUD2 GAPDH HNRNPUL1 HSP90AB1 MTAP NEXN PTGES3 RAD23B

Column: mmc3.xlsx-RPE_biological_process-Unnamed_1725
Genes (9): AGPAT2 AP2B1 FASTKD5 HTRA1 PARVA RHBDD1 STRAP SYNE2 USP5

Column: mmc3.xlsx-RPE_biological_process-Unnamed_1726
Genes (9): CMAS DCAF1 EPS15 GMFB HSP90AA1 NR2C2 PTPRA SEC63 XRCC5

Column: mmc3.xlsx-RPE_biological_process-Unnamed_1727
Genes (9): CARS1 CASP14 COL5A1 GPS1 HNRNPDL RAB35 RTN4IP1 SF3B1 TES

Column: mmc3.xlsx-RPE_biological_process-Unnamed_1728
Genes (9): ARFGEF2 BDH1 CBX3 PPT1 PSIP1 SPON2 SRSF9 TARS2 TPM1

Column: mmc3.xlsx-RPE_biological_process-Unnamed_1729
Genes (9): CAP2 HIP1 MAN2B1 RFC4 RPRD2 SBF1 SURF4 ZC3HC1 ZCCHC3

Column: mmc3.xlsx-RPE_biological_process-Unnamed_1730
Genes (9): CDC50A EXOSC2 HNRNPA3 HNRNPAB IDH3B PREP RBBP9 SEMA3B SMARCA4

Column: mmc3.xlsx-RPE_biological_process-Unnamed_1731
Genes (9): ASS1 CLPTM1 DUT MTREX PDK1 SERPINB6 TSPAN14 UFL1 WTAP

Column: mmc3.xlsx-RPE_biological_process-Unnamed_1732
Genes (9): EPPK1 HARS2 IK NME1 PFKP PHGDH SET STT3A WDR5

Column: mmc3.xlsx-RPE_biological_process-Unnamed_1733
Genes (9): BCAS2 C4A CERS1 ELN LNPEP NME1-NME2 PTPRD SPTAN1 ZFYVE16

Column: mmc3.xlsx-RPE_biological_process-Unnamed_1734
Genes (8): CNPY3 DKC1 EDC4 GLDC NUP155 NXN PICALM TOP2B

Column: mmc3.xlsx-RPE_biological_process-Unnamed_1735
Genes (8): AASS AP2A1 IL33 ME1 NFIC RBP1 SARNP YWHAB

Column: mmc3.xlsx-RPE_biological_process-Unnamed_1736
Genes (8): ACTL6A G6PD GSTO1 MAPRE3 MYBBP1A NAE1 RTN4 TSPAN6

Column: mmc3.xlsx-RPE_biological_process-Unnamed_1737
Genes (8): ATP5PB FOLR1 GDPD5 KIRREL1 MACROH2A2 NUP58 POLDIP3 SF3B6

Column: mmc3.xlsx-RPE_biological_process-Unnamed_1738
Genes (8): CPPED1 GSPT1 MYOF PSMF1 REEP6 SLC35B2 SLK STXBP1

Column: mmc3.xlsx-RPE_biological_process-Unnamed_1739
Genes (8): CNP EXOSC6 MOGS MTDH NIBAN2 RBM15 RBM47 XRCC6

Column: mmc3.xlsx-RPE_biological_process-Unnamed_1740
Genes (8): CDC42EP4 DNASE1L1 GFUS NDUFS7 NUP214 PC PGK1 PLPP6

Column: mmc3.xlsx-RPE_biological_process-Unnamed_1741
Genes (8): ATP6V1H FLNA GLO1 HMGA1 IGFBP5 NIT2 RFC1 SGCD

Column: mmc3.xlsx-RPE_biological_process-Unnamed_1742
Genes (8): ASRGL1 COX7A2 EFEMP1 GGCX HDAC1 MYO1C NUDT4 PGM2

Column: mmc3.xlsx-RPE_biological_process-Unnamed_1743
Genes (8): COL11A1 EPB41L2 HNRNPF PARP4 PRKCD PTPRF SCAI SPR

Column: mmc3.xlsx-RPE_biological_process-Unnamed_1744
Genes (7): ABCD3 P2RX4 PPP3CB SRC TP53BP1 TUBB UBE2L3

Column: mmc3.xlsx-RPE_biological_process-Unnamed_1745
Genes (8): AHNAK2 ATAD1 CRB2 NAPRT NSDHL SOD3 TTC7A WDR77

Column: mmc3.xlsx-RPE_biological_process-Unnamed_1746
Genes (8): ACSF2 CAV1 CD9 GOT1 MFN2 PEF1 TFRC TGFB1I1

Column: mmc3.xlsx-RPE_biological_process-Unnamed_1747
Genes (8): AKR7A2 CAMK2D HK1 LMBRD1 MAP4 PSME1 SIN3A SRSF3

Column: mmc3.xlsx-RPE_biological_process-Unnamed_1748
Genes (8): ACSL4 ATIC BCKDK CTBS CUX1 FECH RPL6 SRSF4

Column: mmc3.xlsx-RPE_biological_process-Unnamed_1749
Genes (8): ALDOA BAG2 ILF3 MSN RCC1 RNMT RPL7 TTR

Column: mmc3.xlsx-RPE_biological_process-Unnamed_1750
Genes (8): ATP2B2 FUBP1 GPI KTN1 NCBP3 RAB14 RAP1GDS1 STBD1

Column: mmc3.xlsx-RPE_biological_process-Unnamed_1751
Genes (7): ACADM MAOA NDUFB3 QPRT RAB5B SMPDL3B TBL1XR1

Column: mmc3.xlsx-RPE_biological_process-Unnamed_1752
Genes (8): CISD1 DCD GDA MYLK OSTF1 PSMA7 SULT1A1 TSN

Column: mmc3.xlsx-RPE_biological_process-Unnamed_1753
Genes (8): ACYP1 ASH2L ATP6V1G1 ERO1A EXOSC8 GATAD2A GPX1 PGAM1

Column: mmc3.xlsx-RPE_biological_process-Unnamed_1754
Genes (8): CAMK2B HNRNPUL1 IRF2BPL NRP2 PGM1 PNPLA6 PTPN11 ROMO1

Column: mmc3.xlsx-RPE_biological_process-Unnamed_1755
Genes (8): DLG3 GNAS HECW1 MYH10 PTN RFC5 RHBDD1 TMEM214

Column: mmc3.xlsx-RPE_biological_process-Unnamed_1756
Genes (8): ABHD16A CLIC4 COL4A2 IMPA1 PFN2 SMARCA1 TUBB4B XRCC5

Column: mmc3.xlsx-RPE_biological_process-Unnamed_1757
Genes (8): BSCL2 GPS1 HNRNPA1 HNRNPR MAP2K4 PLPP3 SORBS3 YWHAZ

Column: mmc3.xlsx-RPE_biological_process-Unnamed_1758
Genes (8): BDH1 DHCR24 EIF3B EPHB2 GBE1 LDHB PALM TARDBP

Column: mmc3.xlsx-RPE_biological_process-Unnamed_1759
Genes (8): CDC5L DDX39B ERLIN1 PRDX6 RDH10 RFC4 RING1 UBE2Z

Column: mmc3.xlsx-RPE_biological_process-Unnamed_1760
Genes (8): ACBD5 CPZ DYNLL1 ENTPD8 HSPG2 PDCD6IP PLBD1 SPINT1

Column: mmc3.xlsx-RPE_biological_process-Unnamed_1761
Genes (8): HNRNPA3 HSP90AB1 MATR3 MBD3 NCBP1 NCCRP1 PGM5 TFG

Column: mmc3.xlsx-RPE_biological_process-Unnamed_1762
Genes (8): CAT DPP7 FKBP7 HLA-A NUP43 PADI2 PDK1 TOP1

Column: mmc3.xlsx-RPE_biological_process-Unnamed_1763
Genes (8): CROCC DPM1 GSTM2 INPP5K MTOR PPM1G RPS8 STT3A

Column: mmc3.xlsx-RPE_biological_process-Unnamed_1764
Genes (8): AGPAT2 CLIC1 CLTA ILK MACF1 NME1-NME2 PLD1 SERPINA1

Column: mmc3.xlsx-RPE_biological_process-Unnamed_1765
Genes (8): ACADS DDAH2 DDX17 FERMT2 GOLGA2 NRF1 PMPCA SMC3

Column: mmc3.xlsx-RPE_biological_process-Unnamed_1766
Genes (8): COL4A1 DCTN1 EIF2B1 EPS15 ITIH5 PICALM SERINC1 SSPN

Column: mmc3.xlsx-RPE_biological_process-Unnamed_1767
Genes (8): AASS COL5A1 GNAI1 HLA-C ILF2 SEC61A1 SLC2A1 SMU1

Column: mmc3.xlsx-RPE_biological_process-Unnamed_1768
Genes (8): CTR9 EPB41L3 FDXR G6PD HNRNPK PAFAH1B1 SARDH SNRPA

Column: mmc3.xlsx-RPE_biological_process-Unnamed_1769
Genes (8): CLYBL CMPK1 CTNNBL1 DDX46 FOLR1 MPST RAB38 SERPINB4

Column: mmc3.xlsx-RPE_biological_process-Unnamed_1770
Genes (8): AGAP3 ARFGEF2 DPYSL3 PPP1R10 PTGIS QKI SLC35B2 TRA2B

Column: mmc3.xlsx-RPE_biological_process-Unnamed_1771
Genes (8): CORO2A COXFA4L2 DEK GNL1 GTF3C5 KRT19 PEPD VAPB

Column: mmc3.xlsx-RPE_biological_process-Unnamed_1772
Genes (8): CNP GTF3C4 IAH1 MOG NOS1AP PLAA PPA2 SNRPC

Column: mmc3.xlsx-RPE_biological_process-Unnamed_1773
Genes (8): AARS2 ANXA1 CD47 DBNL EXOSC2 HAGH PC PSPC1

Column: mmc3.xlsx-RPE_biological_process-Unnamed_1774
Genes (8): ABCA2 AKAP8L EXOSC10 NIT2 PARP1 POLR1C PPP2R5D SSR1

Column: mmc3.xlsx-RPE_biological_process-Unnamed_1775
Genes (8): ASS1 CTNNB1 EFEMP1 GPR180 PTK2B RAP2A RPL37A TGFB2

Column: mmc3.xlsx-RPE_biological_process-Unnamed_1776
Genes (8): ACYP2 H1-0 MBOAT7 NENF NFIX NMNAT1 NSFL1C PRPS1

Column: mmc3.xlsx-RPE_biological_process-Unnamed_1777
Genes (8): ARID1B CLSTN1 LSS PPCS PRKCD SLC30A1 THOC2 U2SURP

Column: mmc3.xlsx-RPE_biological_process-Unnamed_1778
Genes (8): C3 MBP NUCKS1 PPP3CB PTK7 PTMA SET SF1

Column: mmc3.xlsx-RPE_biological_process-Unnamed_1779
Genes (8): FBLN5 LMOD1 PARK7 RNASE1 SPTAN1 TCOF1 TTC7A VASP

Column: mmc3.xlsx-RPE_biological_process-Unnamed_1780
Genes (8): CDC73 EPB41 GFM1 KHSRP RSU1 SYMPK TGFB1I1 YWHAB

Column: mmc3.xlsx-RPE_biological_process-Unnamed_1781
Genes (8): AHNAK ANXA7 CPSF7 DDT DSTN SIN3A SUCLG2 TPR

Column: mmc3.xlsx-RPE_biological_process-Unnamed_1782
Genes (8): BCKDK CAMK2A FLRT3 NDUFS5 NIBAN1 NUDT5 SLC35F6 SNRPB2

Column: mmc3.xlsx-RPE_biological_process-Unnamed_1783
Genes (8): ALDOA CST3 CSTF2 MAOB PFKM POR RALY UTRN

Column: mmc3.xlsx-RPE_biological_process-Unnamed_1784
Genes (8): ABHD14B DHX9 GBA2 KTN1 PPME1 RPL21 SF3A3 UROD

Column: mmc3.xlsx-RPE_biological_process-Unnamed_1785
Genes (8): AK1 ANXA2 ATP6AP2 CACYBP PRPS2 QPRT SRSF10 UBA2

Column: mmc3.xlsx-RPE_biological_process-Unnamed_1786
Genes (8): ADPRS ATP1B1 GPX4 GSTP1 KRT9 NUP160 SULT1A1 TFAM

Column: mmc3.xlsx-RPE_biological_process-Unnamed_1787
Genes (8): ARL2 ERO1A HSD17B4 LCMT1 LIG3 MAGI2 MOCS1 TIPRL

Column: mmc3.xlsx-RPE_biological_process-Unnamed_1788
Genes (7): ALKBH5 CAMK2B CRKL DDR2 PDK2 PPA1 RRAS

Column: mmc3.xlsx-RPE_biological_process-Unnamed_1789
Genes (8): ALYREF ANXA6 ATAD3A CCN2 HECW1 PGK1 RABGGTA SBDS

Column: mmc3.xlsx-RPE_biological_process-Unnamed_1790
Genes (8): ABCC1 ABHD16A DDX41 GLO1 IDUA PCNA PFDN2 THRAP3

Column: mmc3.xlsx-RPE_biological_process-Unnamed_1791
Genes (8): AGRN F11R HNRNPA2B1 PAICS PIN1 PLRG1 YARS1 YWHAZ

Column: mmc3.xlsx-RPE_biological_process-Unnamed_1792
Genes (8): FN1 HDAC1 HDGF LDHB PRNP SEH1L SPCS3 SYNGR3

Column: mmc3.xlsx-RPE_biological_process-Unnamed_1793
Genes (8): ASPH DDX39B DDX3X PIP4K2C PTPRK RPL30 SCAI TUBA4A

Column: mmc3.xlsx-RPE_biological_process-Unnamed_1794
Genes (8): ACBD5 FKBP1A GPAA1 HSPB1 NES PAK1IP1 SRC UBE2V2

Column: mmc3.xlsx-RPE_biological_process-Unnamed_1795
Genes (8): DGLUCY HLA-A IPO7 KDM1A NAXE PEF1 WARS1 YWHAH

Column: mmc3.xlsx-RPE_biological_process-Unnamed_1796
Genes (8): DSP GFRA2 PBXIP1 PMPCB RPS8 SNU13 SRSF3 SYT17

Column: mmc3.xlsx-RPE_biological_process-Unnamed_1797
Genes (8): COL18A1 EFR3B ILK MAB21L1 NDUFA8 PIAS1 PMVK UBR5

Column: mmc3.xlsx-RPE_biological_process-Unnamed_1798
Genes (8): ADAR ADO DDX17 DHCR7 KRT6A PLCD1 SNAP23 TRIOBP

Column: mmc3.xlsx-RPE_biological_process-Unnamed_1799
Genes (8): ATP1B2 HDAC2 INPP5A ITIH5 RHOBTB3 SRSF4 TBCD TFIP11

Column: mmc3.xlsx-RPE_biological_process-Unnamed_1800
Genes (8): DAD1 GLRX3 MTAP P4HA2 PTDSS1 RAB14 SMU1 SORBS2

Column: mmc3.xlsx-RPE_biological_process-Unnamed_1801
Genes (8): CAPN1 GATAD2B GDI2 KDSR LMAN1 PAFAH1B1 SMPDL3B TNFRSF14

Column: mmc3.xlsx-RPE_biological_process-Unnamed_1802
Genes (8): ELAVL1 FASTKD5 MPST NFS1 PDLIM7 RPS16 S100A13 SPTBN2

Column: mmc3.xlsx-RPE_biological_process-Unnamed_1803
Genes (8): ADD3 AGAP3 CFL1 EMILIN1 MARK2 OGDHL S100A6 SNX4

Column: mmc3.xlsx-RPE_biological_process-Unnamed_1804
Genes (8): BLVRA CRYAB DEK FDPS KRT5 PRPF4 PTPRA S100A7

Column: mmc3.xlsx-RPE_biological_process-Unnamed_1805
Genes (8): DLG3 EIF4G2 HNRNPH1 KRT1 MOSPD2 PLAA PTGR1 S100A9

Column: mmc3.xlsx-RPE_biological_process-Unnamed_1806
Genes (8): BNC2 HAGH HMGCL HVCN1 KRT6B NUCB1 RNH1 S100A10

Column: mmc3.xlsx-RPE_biological_process-Unnamed_1807
Genes (8): AKAP8L CNN1 GOLGA4 HNRNPR LTBP1 PUF60 SERPINB9 SNX27

Column: mmc3.xlsx-RPE_biological_process-Unnamed_1808
Genes (8): BUB3 CACNA2D1 EPHB2 PRPF40A PSIP1 PTK2B SERPINH1 XPO7

Column: mmc3.xlsx-RPE_biological_process-Unnamed_1809
Genes (8): BST2 HTRA1 NFIX PAFAH1B2 PTBP1 PTPRD RING1 SMPD4

Column: mmc3.xlsx-RPE_biological_process-Unnamed_1810
Genes (8): ACTN4 CELF1 HSPG2 IGF2R IL33 LSS RTN4IP1 SSB

Column: mmc3.xlsx-RPE_biological_process-Unnamed_1811
Genes (8): ECHDC1 MBP MYBBP1A NCBP1 NDUFA10 RPL31 SCRIB TIAL1

Column: mmc3.xlsx-RPE_biological_process-Unnamed_1812
Genes (8): ATP8A1 ATXN10 CHD4 CYB5R2 MRTO4 RBM4 RNASE1 SV2A

Column: mmc3.xlsx-RPE_biological_process-Unnamed_1813
Genes (8): CAVIN1 ENO2 FBP2 KHSRP LAMA5 NUP58 UAP1L1 UFL1

Column: mmc3.xlsx-RPE_biological_process-Unnamed_1814
Genes (8): ANK2 DDT MDH1 PADI2 PCYOX1 PEX11B UBE2M YWHAQ

Column: mmc3.xlsx-RPE_biological_process-Unnamed_1815
Genes (8): CAMK2A CREB1 PGAM5 PHGDH RFC1 SDHB SFPQ TRIM28

Column: mmc3.xlsx-RPE_biological_process-Unnamed_1816
Genes (8): CST3 DDAH2 DKC1 GFPT1 GRWD1 PARP4 TARS1 ZC3H11A

Column: mmc3.xlsx-RPE_biological_process-Unnamed_1817
Genes (8): ATP13A1 CDK5RAP3 LAMB2 POGLUT2 PPME1 RBM39 TP53BP1 WNT2B

Column: mmc3.xlsx-RPE_biological_process-Unnamed_1818
Genes (8): ABCB7 FXR1 HNRNPK IGF2BP2 ME1 PRPS2 RBM17 ZCCHC8

Column: mmc3.xlsx-RPE_biological_process-Unnamed_1819
Genes (8): DHX16 FKBP9 FSCN1 GSTO1 GSTP1 PDLIM4 RAD23B SLC25A12

Column: mmc3.xlsx-RPE_biological_process-Unnamed_1820
Genes (8): CD9 CHERP FUS LCMT1 PSAT1 SCRN1 SLK SYNE2

Column: mmc3.xlsx-RPE_biological_process-Unnamed_1821
Genes (8): ALKBH5 ANXA1 ATP6AP1 GMFB IDH1 ME3 PSME1 SNRPA1

Column: mmc3.xlsx-RPE_biological_process-Unnamed_1822
Genes (8): CAND1 EXOSC10 HNRNPLL KRT18 LGALS3 RABGGTA RBM15 TES

Column: mmc3.xlsx-RPE_biological_process-Unnamed_1823
Genes (8): ABCC1 EXOSC8 FLNA NCEH1 NUP210 SRM TKT TPM1

Column: mmc3.xlsx-RPE_biological_process-Unnamed_1824
Genes (8): ACTR1A DAG1 EFR3A EFTUD2 PAICS PKP4 XRN2 ZC3HC1

Column: mmc3.xlsx-RPE_biological_process-Unnamed_1825
Genes (8): COX7A2 HNRNPAB HTATSF1 NMNAT1 OC90 RHBDD1 SEH1L STRAP

Column: mmc3.xlsx-RPE_biological_process-Unnamed_1826
Genes (8): AFDN BCAT1 DCAF1 DDX3X NSDHL RPA1 SF1 WTAP

Column: mmc3.xlsx-RPE_biological_process-Unnamed_1827
Genes (8): CASP14 CELF2 FKBP1A GBP1 SERPINF1 TCOF1 WDR5 XRCC5

Column: mmc3.xlsx-RPE_biological_process-Unnamed_1828
Genes (8): ELN GOT1 GPS1 KDM1A PPT1 RIDA RRBP1 SUDS3

Column: mmc3.xlsx-RPE_biological_process-Unnamed_1829
Genes (8): ACOT7 BAG2 EDC4 MAN2B1 MATN2 NUP153 RFC4 SNU13

Column: mmc3.xlsx-RPE_biological_process-Unnamed_1830
Genes (8): AP2A1 DYNLL1 EFR3B FUBP1 OTUB1 SLC3A2 SMARCA4 VPS4A

Column: mmc3.xlsx-RPE_biological_process-Unnamed_1831
Genes (8): ACADM CKAP4 HNRNPA3 NAE1 NASP PAFAH1B3 TRIOBP TSPAN14

Column: mmc3.xlsx-RPE_biological_process-Unnamed_1832
Genes (8): CTSV DCLK1 IK KIRREL1 MAOB PDK1 PSMA7 TFIP11

Column: mmc3.xlsx-RPE_biological_process-Unnamed_1833
Genes (8): C4A CSNK1G2 GBA2 MYOF P4HA2 PGAM1 RNF170 SERPINA3

Column: mmc3.xlsx-RPE_biological_process-Unnamed_1834
Genes (8): APRT GNAS KDSR NME1-NME2 PI4KA RRP12 TOP2B XRCC6

Column: mmc3.xlsx-RPE_biological_process-Unnamed_1835
Genes (8): ATP6AP2 ELAVL1 KRAS NFIC NRF1 NUP214 SLC25A10 SMARCA1

Column: mmc3.xlsx-RPE_biological_process-Unnamed_1836
Genes (8): ACTL6A ATP6V1H GSTM3 MARK2 NUP160 PICALM PLPP3 RPL18

Column: mmc3.xlsx-RPE_biological_process-Unnamed_1837
Genes (8): BLVRA DHCR24 LIG3 MYO1C NUP37 PLXNA1 POLDIP3 RAB33A

Column: mmc3.xlsx-RPE_biological_process-Unnamed_1838
Genes (8): AP1G1 CDC5L CPM DSC1 GSPT1 PTGR1 PTPRF UQCRQ

Column: mmc3.xlsx-RPE_biological_process-Unnamed_1839
Genes (8): DHRS13 EXOSC6 G6PD HSP90AB1 NAT10 NUCB1 P2RX4 TWF1

Column: mmc3.xlsx-RPE_biological_process-Unnamed_1840
Genes (8): AGPAT2 AHNAK2 FOLR1 GFUS LTBP1 PCNA PRPH RNASEK

Column: mmc3.xlsx-RPE_biological_process-Unnamed_1841
Genes (8): ALDH6A1 ECHDC3 EPS15 GAP43 HMGA1 PRPF40A RDH5 TFRC

Column: mmc3.xlsx-RPE_biological_process-Unnamed_1842
Genes (8): ACOT9 ASRGL1 COL5A1 ERH KRT85 MAP4 SLC35B2 SMPD4

Column: mmc3.xlsx-RPE_biological_process-Unnamed_1843
Genes (8): ARFGEF2 CUX1 DYNC1LI2 HNRNPC HNRNPF SLC23A2 SSB TAGLN3

Column: mmc3.xlsx-RPE_biological_process-Unnamed_1844
Genes (8): AGRN ISCA2 JUP LAMC1 MSN RPL31 SURF4 UBE2L3

Column: mmc3.xlsx-RPE_biological_process-Unnamed_1845
Genes (8): ASPH ATP2B2 CYP27A1 EXOSC2 FHL1 NAPRT RBM4 SRSF5

Column: mmc3.xlsx-RPE_biological_process-Unnamed_1846
Genes (8): ACSF2 CAB39 DSP POLR1C PTGR2 RAB5B SYNPO UAP1L1

Column: mmc3.xlsx-RPE_biological_process-Unnamed_1847
Genes (8): ACTN1 ASS1 COX5B GMPR2 HK1 MYLK PCYOX1 PDHA1

Column: mmc3.xlsx-RPE_biological_process-Unnamed_1848
Genes (8): CREB1 EFEMP1 GATAD2A MRPS9 NDUFB6 RBM15B RPL6 SET

Column: mmc3.xlsx-RPE_biological_process-Unnamed_1849
Genes (8): ALDH1L2 ILF3 MTAP NRP2 SPTAN1 STRA6 TARS1 ZNF207

Column: mmc3.xlsx-RPE_biological_process-Unnamed_1850
Genes (8): CNPY3 FASTKD5 GPI HSPA2 IGF2BP3 LAMB2 MYH10 NUP88

Column: mmc3.xlsx-RPE_biological_process-Unnamed_1851
Genes (8): COL4A2 FASTKD4 GTF2I PRKCD PTPRA RBM17 TBL1XR1 YWHAB

Column: mmc3.xlsx-RPE_biological_process-Unnamed_1852
Genes (8): ANXA7 BSCL2 CARS1 DCD PPP3CB PRPF8 SLC25A12 SRSF1

Column: mmc3.xlsx-RPE_biological_process-Unnamed_1853
Genes (8): EIF3B GPX1 IDH1 PSIP1 PTPRM TGFB1I1 TSPAN6 UGGT1

Column: mmc3.xlsx-RPE_biological_process-Unnamed_1854
Genes (8): HNRNPLL MACROH2A2 PNPLA6 RPL26 SBF1 SIN3A TMOD1 UBE2Z

Column: mmc3.xlsx-RPE_biological_process-Unnamed_1855
Genes (8): CDK11B CPZ DAAM1 DAB2IP IDH3B RFC5 STXBP1 TKT

Column: mmc3.xlsx-RPE_biological_process-Unnamed_1856
Genes (8): DDX42 DUT EFTUD2 IMPA1 MATR3 MVP NIBAN2 SULF1

Column: mmc3.xlsx-RPE_biological_process-Unnamed_1857
Genes (8): CHCHD2 MAP2K4 PFKP PGK1 RPL27 SDCBP STRAP TOP1

Column: mmc3.xlsx-RPE_biological_process-Unnamed_1858
Genes (8): ERO1A GALK1 GBE1 GLO1 MTOR NDUFS1 PTPRD SQOR

Column: mmc3.xlsx-RPE_biological_process-Unnamed_1859
Genes (8): CAMK2B DCAF1 ERLIN1 GLDC HDAC1 MACF1 PRKCSH THBS1

Column: mmc3.xlsx-RPE_biological_process-Unnamed_1860
Genes (8): CAST IL33 LSM4 NDUFAF1 PDCD6IP PPT1 SCAI SMC3

Column: mmc3.xlsx-RPE_biological_process-Unnamed_1861
Genes (8): ADAM10 DCTN1 HECW1 MAN2B1 MBD3 MYBBP1A SRC SUPT5H

Column: mmc3.xlsx-RPE_biological_process-Unnamed_1862
Genes (8): CRB2 EMG1 FKBP7 ILF2 NUP58 RTCA SMARCA4 YWHAZ

Column: mmc3.xlsx-RPE_biological_process-Unnamed_1863
Genes (8): ADNP CPPED1 CTR9 INPP5K NUP62 PEF1 PREB TSPAN14

Column: mmc3.xlsx-RPE_biological_process-Unnamed_1864
Genes (8): CTNNBL1 DDX39B IK LRPPRC RBM47 SERPINA1 SRSF3 SUGP2

Column: mmc3.xlsx-RPE_biological_process-Unnamed_1865
Genes (8): ARL3 C4A GOLGA2 HLA-A PLPP6 QKI SARS2 SRSF4

Column: mmc3.xlsx-RPE_biological_process-Unnamed_1866
Genes (8): EIF2B1 KRT19 PPIG RCC1 RFC1 SNRNP70 TMEM106B TOP2B

Column: mmc3.xlsx-RPE_biological_process-Unnamed_1867
Genes (8): H6PD ILK NFIC NOS1AP PGM2 RAB14 SLC2A1 WBP11

Column: mmc3.xlsx-RPE_biological_process-Unnamed_1868
Genes (8): ACTL6A CD47 DDX17 DNAJC3 FDXR LYZ PARP4 SMPDL3B

Column: mmc3.xlsx-RPE_biological_process-Unnamed_1869
Genes (8): CISD1 DDX46 ITIH5 LIPG PARP1 POLDIP3 SLC37A4 TP53BP1

Column: mmc3.xlsx-RPE_biological_process-Unnamed_1870
Genes (8): DES GSPT1 IARS2 NAGK PEBP1 SMU1 SOD3 TRA2B

Column: mmc3.xlsx-RPE_biological_process-Unnamed_1871
Genes (8): ATP6V1G1 CD9 EXOSC6 LMNB1 MTHFD1L PAFAH1B1 TGFB2 VAPB

Column: mmc3.xlsx-RPE_biological_process-Unnamed_1872
Genes (8): AGAP3 GFUS IAH1 NENF NUP133 POLR2E PSME1 ROMO1

Column: mmc3.xlsx-RPE_biological_process-Unnamed_1873
Genes (8): CYP1B1 DBNL DEK DLG3 FECH HMGA1 SLC30A1 UBE2K

Column: mmc3.xlsx-RPE_biological_process-Unnamed_1874
Genes (8): ASRGL1 CLIC4 ERMN NUCKS1 P3H3 PPP2R5D PSMA6 RNMT

Column: mmc3.xlsx-RPE_biological_process-Unnamed_1875
Genes (8): HNRNPF HNRNPR LMOD1 MAN2A1 NCBP3 PLAA PPP1R9B RPL37A

Column: mmc3.xlsx-RPE_biological_process-Unnamed_1876
Genes (7): AKAP8L CLTC CSRP1 EPHB2 NSFL1C UBE2L3 VPS13C

Column: mmc3.xlsx-RPE_biological_process-Unnamed_1877
Genes (8): CD151 CDC73 IPO5 NAPRT NCAM1 RING1 TSN U2SURP

Column: mmc3.xlsx-RPE_biological_process-Unnamed_1878
Genes (8): ACSF2 DSG2 EXOSC8 HSPG2 POLR2A PTK2B PTK7 TPR

Column: mmc3.xlsx-RPE_biological_process-Unnamed_1879
Genes (8): HK1 HNRNPUL1 NCBP1 NFIX NIBAN1 PARK7 SRRT THOC1

Column: mmc3.xlsx-RPE_biological_process-Unnamed_1880
Genes (8): DHRS3 GFM1 MBP MRTO4 RHBDD1 RPL6 USP14 UTRN

Column: mmc3.xlsx-RPE_biological_process-Unnamed_1881
Genes (8): DHX9 FDFT1 ILF3 PADI2 SLC7A5 SUCLG2 TM9SF4 XRCC5

Column: mmc3.xlsx-RPE_biological_process-Unnamed_1882
Genes (8): CACYBP GPI GPS1 KHSRP MFAP2 NUDT5 PALS1 PLP1

Column: mmc3.xlsx-RPE_biological_process-Unnamed_1883
Genes (8): AARS1 ATP1B1 BDH1 CROCC DDT POR PRODH TBL1XR1

Column: mmc3.xlsx-RPE_biological_process-Unnamed_1884
Genes (8): ABHD14B CAMK2A CLIC1 GPX1 PTGES3 RFC4 TIPRL VAC14

Column: mmc3.xlsx-RPE_biological_process-Unnamed_1885
Genes (8): ALG9 CST3 DDAH2 DDR2 DYNLL1 PDGFRB PNPLA6 SRSF10

Column: mmc3.xlsx-RPE_biological_process-Unnamed_1886
Genes (8): CCN2 COL4A1 HNRNPA3 PCSK6 PFDN1 PPME1 RFC5 TFAM

Column: mmc3.xlsx-RPE_biological_process-Unnamed_1887
Genes (8): AP2B1 GSTP1 HACD3 HLA-C HSD17B4 IMPA1 PDK1 PFDN2

Column: mmc3.xlsx-RPE_biological_process-Unnamed_1888
Genes (8): DAAM2 F11R HNRNPK LOXL1 MAP2K4 NR2C2 PDK2 STT3A

Column: mmc3.xlsx-RPE_biological_process-Unnamed_1889
Genes (7): ALYREF CLYBL FAF2 GBE1 HDGF HNRNPDL NME1-NME2

Column: mmc3.xlsx-RPE_biological_process-Unnamed_1890
Genes (8): DDX41 ERLIN1 GALE LCMT1 NRF1 PPP1R10 PTPRK RBM25

Column: mmc3.xlsx-RPE_biological_process-Unnamed_1891
Genes (8): ALKBH5 GNL1 LTBP2 NES PDCD6IP PICALM PLRG1 RBM26

Column: mmc3.xlsx-RPE_biological_process-Unnamed_1892
Genes (8): AASS CPSF1 MBD3 MOG NAXE RBM12B SNX25 TRAM1

Column: mmc3.xlsx-RPE_biological_process-Unnamed_1893
Genes (8): ANXA1 CERS1 FKBP7 G6PD PBXIP1 RABGGTA SPCS3 TMED2

Column: mmc3.xlsx-RPE_biological_process-Unnamed_1894
Genes (7): EXOSC10 FOLR1 IFITM3 INPP5K PMVK RPL30 SCPEP1

Column: mmc3.xlsx-RPE_biological_process-Unnamed_1895
Genes (7): ADAR ELOB GPR180 SEH1L SERPINA1 SLC35B2 UBE2V2

Column: mmc3.xlsx-RPE_biological_process-Unnamed_1896
Genes (7): COTL1 COXFA4L2 DDX3X DGLUCY GOLGA2 INPP5A XRN2

Column: mmc3.xlsx-RPE_biological_process-Unnamed_1897
Genes (7): CNP EIF2B1 GFRA2 GLRX3 MLYCD NMNAT1 SIRPA

Column: mmc3.xlsx-RPE_biological_process-Unnamed_1898
Genes (7): CLSTN1 FKBP1A GATAD2B PC SLC12A2 SLC2A1 UBR5

Column: mmc3.xlsx-RPE_biological_process-Unnamed_1899
Genes (7): FDXR KDM1A NIT2 PLCD1 S100A13 SF1 SLC27A6

Column: mmc3.xlsx-RPE_biological_process-Unnamed_1900
Genes (7): COLEC12 DDX46 EFEMP1 GNAO1 HDAC2 S100A6 TCOF1

Column: mmc3.xlsx-RPE_biological_process-Unnamed_1901
Genes (7): ACYP2 JAM2 PTDSS1 RAB2A RSU1 S100A7 TRA2B

Column: mmc3.xlsx-RPE_biological_process-Unnamed_1902
Genes (7): AHNAK CAPN1 NDUFA5 PRDX1 PRKCD S100A9 UBAC2

Column: mmc3.xlsx-RPE_biological_process-Unnamed_1903
Genes (7): FLG FLRT3 MAP2K2 NCOR2 PPP3CB SPTBN2 VAPB

Column: mmc3.xlsx-RPE_biological_process-Unnamed_1904
Genes (7): CFL1 CSE1L DBNL FBLN2 MAOB S100A10 TTC7A

Column: mmc3.xlsx-RPE_biological_process-Unnamed_1905
Genes (7): CRYAB GBA2 MAPK3 PPP2R5D SNX27 TGFB1I1 TRIOBP

Column: mmc3.xlsx-RPE_biological_process-Unnamed_1906
Genes (7): ABCA7 ATP6AP2 BUB3 EIF4G2 RPL37A SIN3A TFIP11

Column: mmc3.xlsx-RPE_biological_process-Unnamed_1907
Genes (7): AKAP12 BCKDK CNN2 HTRA1 NSFL1C NUP160 RNH1

Column: mmc3.xlsx-RPE_biological_process-Unnamed_1908
Genes (7): ALDOA CAPZA1 IFI30 LIG3 PUF60 RTN4IP1 U2SURP

Column: mmc3.xlsx-RPE_biological_process-Unnamed_1909
Genes (6): KIF2A KTN1 PTK7 SERPINH1 SYP TARS2
